Paper: PMC3468696
Source: Rummagene, which extracts columns of genes from supplementary tables. Genes are given as human symbols even where the study used another organism, and not in the table's order.

Column: v1.xml-Table_2-Antigen
Genes (8): CD68, FCGR3B, CD163, TLR4, CD14, CD86, CD80, CD40

Column: v1.xml-Table_3-Measurement
Genes (7): CD40, FCGR3B, CD86, TLR4, CD14, CD163, CD80
